Paper: PMC3541930
Gene lists read by software from the paper's tables and supplementary files (Rummagene). Names were converted to human gene symbols, whatever the organism studied; row order is not kept.

Column: 18_2012_Article_1054.nxml--BMP
Caption: be divided into three subgroups: the BMP2/4 subgroup, the BMP5/6/7/8 (OP) subgroup and the BMP9/**1**  Osteo-inductive BMPs and its mouse mutantBMP2BMP4BMP5BMP6BMP7BMP8BMP9BMP10
Genes (8): BMP7, BMP6, BMP2, BMP8B, BMP4, BMP10, BMP5, GDF2
